Paper: PMC12572759
Gene lists read by software from the paper's tables and supplementary files (Rummagene). Names were converted to human gene symbols, whatever the organism studied; row order is not kept.

Column: DEV-67-e70097.nxml-TABLE_3-Gene; DEV-67-e70097.nxml-TABLE_5-Gene; DEV-67-e70097-s008.xlsx-GECKO_BECon_ImageCpG-UCSC_RefGene_Name
Genes (5): FKBP5, SLC6A3, TNF, RCBTB1, MEGF6

Column: DEV-67-e70097-s006.xlsx-Candidate_BEC-UCSC_REFGENE_NAME
Genes (22): TAT, SLC6A4, OXT, SORCS2, POU4F3, PPP5C, FKBP5, NR2C2, SLC6A3, NTF4, GAD1, ADCYAP1R1, SLC22A2, BDNF, EHD4, OXTR, NTF3, PER2, MAT1A, COMT, ADCYAP1, CYP3A4

Column: DEV-67-e70097-s007.xlsx-Candidate_PBMC-Gene
Genes (20): OXT, PPP5C, SLC6A3, GAD1, POU4F3, TAT, EHD4, SLC22A2, NR2C2, SORCS2, ADCYAP1R1, NTF4, MAT1A, PER2, NTF3, BDNF, CYP3A4, SLC6A4, FKBP5, OXTR
